Paper: PMC9820521
Gene lists read by software from the paper's tables and supplementary files (Rummagene). Names were converted to human gene symbols, whatever the organism studied; row order is not kept.

Column: ijms-24-00024.nxml--Primer
Caption: Green PCR MasterMix (category no. 4309155, Life Technologies, Monza, Italy).(primers’ sequences are shown in **Table 1**)  Primers’ listPGC1alphaSIRT1COX IVSLC16A1SLC16A3HCAR1LDHAATP5F1AP53P21CYTCFOXO3EZH2β-Actin
Genes (9): FOXO3, SIRT1, HCAR1, SLC16A1, TP53, SLC16A3, EZH2, LDHA, ATP5F1A
